Gene lists read by software from the paper's tables and supplementary files (Rummagene). Names were converted to human gene symbols, whatever the organism studied; row order is not kept.

Genes (706): HES1 JUND NCOA6 TCF7L2 PITX3 TLX1 MERTK CTCF ATP7A SMAD3 PLP1 GJA1 PSEN2 GAS2L3 MAPK8 PRKACA PLD1 NEUROG3 B4GALNT1 ADCYAP1R1 BCL2 CPLX1 NPAS1 ILK VIP LRP5 LGR4 FREM2 PRKCG F3 BGN TFPI2 SAFB PPP4R3B AR NUPR1 FST TGS1 SKI BCKDK DHX9 PTGER3 REST HOXA13 EIF2A RGS4 DGCR8 EPAS1 DVL1 JAK1 ERBB4 NPY KAT2B AIRE G3BP1 MBD2 TSHZ3 RYR2 RBPJ DMRT1 HR POLR2A PIAS1 SETDB1 CACNA1B FMR1 POLG LATS1 NGF ELK1 VGLL4 GRM5 ASXL2 CYP2C9 ELK4 MC4R MDM4 FKBP1B TLR9 HES3 GTF2B IGF1R TAF1 GBX2 PTHLH TOX RCOR1 NFATC3 HOXA2 FEV IL6R DCAF1 CXCL12 PTPN6 IRS1 CREB3L1 A2M TAF6 IL6 CC2D1A SPARC RETN TCF7L1 PITX1 AGT PPP4R3A LATS2 PANX1 SH3TC2 PBX1 LHX5 SERPINA6 SOD1 PIK3CG NR1H2 BSCL2 RNF187 AXIN1 ENPP7 HMGXB4 CST3 MC2R CCK LHX3 RAC2 IL11 GABBR1 MAP2K7 GHR IGF1 ARX COP1 S1PR3 CD47 LHX1 UHRF2 HTR4 YY1 TAF4B RANBP3L ITGA6 FEZF2 GNPAT GNA12 FOXL2 CR1L FOSL1 EGR3 ADAM10 ZNF768 SALL4 SOX30 LRAT HSF2 NGEF INSR MAOA TYK2 NKX1-2 GALP COL5A1 GRN PKNOX2 TFAP4 IL18 GSX2 FAAH PIAS4 GNA14 LEP ATOH1 KISS1 CYP19A1 MAPT EXOC3L1 HRAS NPAS3 JAK3 ID2 ALOX5 CTF1 ATN1 RBM5 COMT PDGFB GCK ITGA5 LY9 SETBP1 ESR1 PCSK2 NME1 P2RY14 THRAP3 RB1 PAWR NOTCH3 ZC3H12A ALKBH5 ERCC4 CHRNA9 IRF2BP1 ROCK1 USP4 LRP8 TP63 SLC6A3 ZNF503 GNA15 NFIC AP3D1 DRD4 ADRA1D CXCR4 TCF3 HPSE PKD1 SCARB1 DIO3 STK40 RGS2 IL25 NPY5R TYRO3 GRK6 PARPBP AGRP TIAM1 ISL1 TRH C9orf72 GRIN3A CNGA2 PELP1 CLEC11A MMP1 EIF2AK4 EMX2 EGR4 SOX10 TGFB3 HMG20A CISH PTPRS MLX WWP2 KDM3B ASAH1 PTCH1 HOXA10 TCF12 FERMT1 FGF2 PRKCA NSD2 FABP4 SFRP4 SS18 STEAP3 FNIP1 PRKAG3 KCNK9 SRF SEMA7A E2F1 IRAK4 INHBB PRDM16 NDRG1 RHOJ HSPA5 ADM KLF10 TLX3 HOXC6 HEY1 INS VEGFD RSPO1 NCOA4 NFE2L2 CDK19 NFATC4 LRP6 THRA SUMO3 SH3BP2 SFN PAX8 BMAL1 RXRB HDAC5 IQGAP2 CHAT TAF10 PRKCE NRG2 WNT11 NEUROD2 DLX1 NUCB2 SMURF1 NTRK1 HCRT HTR7 BAMBI AGER NPBWR1 MED12 CRY2 CTBP1 ERCC1 RPL10 FASLG MAP2K1 MEMO1 PTPRR ZMPSTE24 ASB4 RARB NKX2-1 TCF4 SFRP1 HHEX CRY1 MGA TFAM EPHB1 DKK1 NR2C2 GHRL SHH PALS1 MGP ATF2 PRMT1 RHOA CHD4 WNT1 LRP2 LMO2 NFKB1 CLDN6 NKX6-1 NOS2 CHRM1 RPS6 CD300LF SLC5A5 PTX3 ACVR1 SPOP IL1B RELB NCOA3 DLX2 CREBBP RCE1 SLC16A10 CAMK2D LCP2 NTF3 HIF1A GFRA2 LPAR5 STAR SUMO2 BBS10 NFU1 JADE2 NR2E1 MMP9 ASCL1 FOXF1 PMCH MEF2D ATM IRF6 TFAP2C MAP2K5 S1PR1 BTRC USF2 SST STAT5B PRDM8 RNF20 NOG GAB1 CNR1 TGM2 POU3F1 TGFB1 PEA15 NEUROG1 PRKAR2B GTF2F2 RBL1 SOCS3 CRHBP INHA CACNA1D LMO4 CLCF1 DICER1 CADPS2 UCN2 BCL11B GPER1 FFAR3 FN1 CPE AZIN1 AHSG SMAD1 CAMK2G DLX5 RAB3A CD86 APEX1 COMMD3-BMI1 BCL3 BACH2 IL11RA NKX2-2 NGFR SIX5 TERT DTNBP1 STK11 GRIP1 NLGN3 TLR7 SAG ITK MCHR1 LYL1 SLC6A4 ANLN SSTR2 THRB SNCA ACHE LDB1 ANTXR2 SP6 NTS TG TBX1 BMP10 LEPR PTBP1 CRHR1 TERF2IP NCOR1 ACSL4 PLA2G10 HGS HIPK2 TCF20 AFP SERPINE1 FOS SLC18A3 SLC13A1 IGSF11 SMC1A MAPK14 CNBP IL10RA POMC ALK FH CDX1 FBXO32 PER1 EBF2 ID3 NR4A3 TXK HBB GNAZ DUSP11 RASSF6 SIM1 WNT3A TWIST1 AVP INPP4B CARTPT TRPV4 TAC1 ADRB2 CRH DVL2 TOP2B SUZ12 HTT NRG1 PKNOX1 IL6ST IL10 DUSP1 LHCGR CORT BMP7 NRTN HNRNPK SLC16A2 NTRK2 GAST MYCBP2 MET BDNF DLG4 PRKN NR4A2 FBXO2 RUNX1 LAMC1 SFTPA1 NPY2R DACH1 USP37 SLC6A2 GATA1 APLN SLC18A2 PRKAR1A MECP2 AGTR2 BRD2 SLC19A1 DBH ZNF217 HOXA1 ARRB1 CRTC3 PTGER1 USF1 RARA GHRH CSHL1 DLX6 NEUROD1 MSX1 CASK PPARG FSHR WT1 HOXA3 AVPR1B ZNF106 KISS1R POU4F1 ITPR1 DEK GLIS1 FREM1 PRKDC SOX2 REL SCG5 CDKN2A CLEC10A SIN3A ARNT ADGRV1 NR2F1 MMP8 CLCN5 FOLR1 ZNRF3 ALX3 BMP6 GUSB PHF6 HDAC4 MSX2 CEBPA MC1R HDAC1 MYRF WNT5A TLR3 DRD1 CPLX2 PRCP VAV3 LHX6 MYCN RELN NFIX AKT3 NHLH2 FYN IL15RA STAT6 BLOC1S5 HIC1 NCOR2 ITGB4 HNRNPU PPARA STMN1 GDNF TOR1A ADAM19 TIMP1 GAL ERF MYOC HEY2 OMP GNAQ TET1 DCC CREB1 DNMT1 TMEM59 POU2AF1 IDH2 ADRA1A ASXL1 SMARCD1 NKX3-1 CYP11A1 PTPN2 USP8 VAV2 GRK5 LAS1L ZFHX3 HTR2B EGLN1 SMO TMBIM6 SNAI1 CHUK EIF2AK3 ETV1 RBM20 GNRH1 NMU METTL3 AGTR1 TNF ERCC3 FSHB EDN1 MAP3K1 OTX1 SUPT16H MED13 GLIS3 ADORA2A POLR2M ANXA1 RABL6 DPP4 NR5A1 DRD2 PTF1A TAF5 NPAS2 RAG2 CLOCK ADRA1B TXN DNAJC3 JAG1 RXRG CRHR2 SP3 KCNMA1 IAPP MTOR ATF1 EP300 NCOA1 POU4F2 CSF2 ABL1 TBR1 ESR2 PTGFR AMH MBTD1 NPY1R NLGN2 NFATC1 CREM AP3M2 SETX ATXN2 AIP WLS TIMP3 CNTF RDH10 LTBR ADCYAP1 CAMK2A DLL4 SENP1 PRKAA2
Column: NIHMS2023275-supplement-supplementary_info.xls-UpstreamReg-2000-2023_QIAGEN_All_rights_reserved

Paper: PMC11444371
